Paper: PMC6604319 (part 1 of 2)
Gene lists read by software from the paper's tables and supplementary files (Rummagene). Names were converted to human gene symbols, whatever the organism studied; row order is not kept.

Column: 13072_2019_278_MOESM3_ESM.xlsx-CEM_TET1_KD_DEGs_DMRs_hDMRs-Unnamed_1
Caption: hDMRs associated with mRNAs are shown annotated for cis-regulatory elements: CpG islands, exons, introns, 5′-/**3**  Additional file 3. Detailed lists of genes used in DMR, hDMR, DEG, GSEA, and intersection analysis. List of genes associated with DMRs and hDMRs in mouse T-ALL cells (EµSRα-tTAα;tet-o-MYC) (6780) before and upon 2 days of MYC inactivation (+DOX). List of genes associated with DMRs and hDMRs, as well as DEGs and intersection analysis in human T-ALL (CCRF-CEM) upon TET1 KD. List of genes associated with DMRs and hDMRs, as well as DEGs and intersection analysis in human T-ALL (CCRF-CEM) upon ectopic TET2 expression. List of genes from GSEA analysis in human T-ALL (CCRF-CEM) upon TET1 KD. List of genes used in GSEA analysis in human T-ALL (CCRF-CEM) upon ectopic TET2 expression. Gene lists used for intersection analysis of MYC target genes, TET1 DEGs, and TET2 DEGs
Genes (203): ASRGL1 EPN1 PRR20B FMN1 JADE3 ENPP1 USP17L25 FANCG KIF16B GGT6 IGDCC4 GSTO2 BLOC1S3 USP17L28 EFNA3 TRPV1 ARHGEF37 TPST2 PARP15 NOVA1 PRDM16 RGS11 ADAR PCDHGA10 SCN1B RNH1 CDC42EP5 EFHD1 HHAT HTR3E AFDN NUMA1 ENTPD2 HBZ CIMIP2B ZNF550 PRKAR1A GNAL PPP2R2C BEND4 GTPBP8 NRBP2 GAGE12J SLC24A3 CLEC18A UPF2 CMTM4 RABGGTA GAGE2C COG3 ITGA7 TRMT10B TUBB4B TOMM40 RNF212B CXCL16 GLRX5 HS3ST3B1 CHCHD10 AJAP1 RBM45 USP17L19 CAPG SEPTIN9 GAGE12I PFKP CARHSP1 USP17L27 ERICH6 DPEP1 NICOL1 FBLN2 GSG1L MOB1A KAT5 KRABD1 GAGE2D GCNT1 CCDC160 OPN1MW2 VAPB RSAD1 XAGE1B LRMDA WDR74 SNAPC1 TENM1 ZIC2 AXDND1 MRPL53 PGA3 SLC37A1 DAB2IP FRAS1 FAM204A USP17L17 UNC5C PLA2G10 MROH1 NKD2 BRF1 USP17L29 PHF20 ZNF439 VSTM4 PDK4 UBE2J2 FAAP24 EFNA2 ZNF132 USP17L24 KAT8 FAAP20 ROPN1L MED26 NR3C2 C1QTNF8 DIDO1 LCN9 HEBP2 PRR20D DPP6 TENT2 BDP1 NDUFAF1 LURAP1L PRPF8 SPATA31D4 TSGA13 NDUFB6 TMIGD2 PTGES NDEL1 LRR1 CYP11B1 ZNF71 EDF1 TSLIG3C ZCCHC3 PCSK2 DDRGK1 DNAH7 CIBAR1 NRBP1 ZNF287 LRGUK USE1 FSTL3 CDK3 HES5 GFRA3 DGKG PROSER2 EOLA2 COA8 DEMA1 ADGRG6 TNFAIP2 VPS35L RASA4B SGK2 MEIG1 DLX2 PKNOX2 MCF2L ACVR1C P4HA2 NR2F6 NDUFB2 MPP2 PRR20A MUC17 PRR20E OPN1MW USP17L5 MAL ZNF420 FOLR1 USP17L26 POLA1 PRR20C RPL32 SLA STK11 GAGE12B CHRM2 PCDHA8 ZNF333 USHBP1 TMEFF2 RAB9B RBM15B PMM1 RIOX1 ZNF442 IFIT5 USP17L30 MTUS2 FGD3 BABAM1 LTN1 UNC93B1 NUP62CL

Column: 13072_2019_278_MOESM3_ESM.xlsx-CEM_TET1_KD_DEGs_DMRs_hDMRs-Unnamed_2
Genes (31): BLOC1S3 RASA4B MED26 FSTL3 NDUFAF1 ASRGL1 PARP15 NR2F6 NICOL1 NOVA1 PROSER2 NKD2 FGD3 DPEP1 BABAM1 VPS35L RABGGTA RSAD1 CDK3 CHCHD10 RBM45 EFNA3 ZNF550 ZNF442 SEPTIN9 FBLN2 TRMT10B TMIGD2 MRPL53 PRKAR1A ZNF439

Column: 13072_2019_278_MOESM3_ESM.xlsx-CEM_TET1_KD_DEGs_DMRs_hDMRs-Unnamed_5
Genes (236): PAGE2 PRR20B RAB21 PTN GRK7 MEGF10 USP17L5 EHF KIF7 MAP1S CYP2A6 RGL1 GPC3 BAGE4 KCNMA1 EIF4E3 NICN1 DOK6 BAGE3 LINGO3 GFRA4 TOPAZ1 MED11 ARHGAP27 ZNF469 CSH1 RCC1 TFEC ANO2 ZNF417 ZC3H4 MBD3L4 PNP TRIM49B PLCXD1 SPANXB1 SOX30 PGA4 SH3BGR SLC6A5 HOXD13 CHUK SSBP1 LIF SSC4D KLK12 USP17L21 PTK2B SHISA6 ZFP14 RNF167 PYCR1 PDE4A TIMM50 USP17L27 DLL1 GSTA4 CBX4 CD2 RPL23 PRR20C SMYD1 IQCF5 SALL3 MOSMO TOP1 TNFSF10 RPS17 FAM86B1 PPP1R14A SLC1A7 GAGE12J USP17L20 MYOZ3 MAPK4 TMEM79 SLC2A12 CRB1 CT45A6 SRRT USP17L30 CT45A5 ZNF610 CD68 CNPY1 CDK2AP2 UCHL3 USP17L25 EFHB KLF4 HOPX PTH1R LY6H PDX1 USP17L26 NR6A1 DDX28 NRG1 SOX1 PPL TIAM2 NPB KRTAP3-2 TEX38 LLGL2 CYBC1 FZD10 ZNF48 PLPPR1 GLRX5 HYAL4 AMY1B USP17L11 NEK2 TCEAL3 COL7A1 USP17L28 TMEM98 GP1BB CENPM ZDHHC1 C20orf173 GREB1L ZSCAN20 ST8SIA3 CLIP3 SLC39A14 CXCL9 WDR74 GAGE12B SPDYE3 CD3E RPL32 PTPRH ADAM19 ZNF563 IL17RD ZNF281 SGCG PSMB2 NOTUM DHDDS TOMM20 TPSAB1 MMP23B PRAMEF14 PLP2 CHD4 FABP6 USP17L12 TMEM107 EIF4A2 ODC1 ZC2HC1B PAX7 SPATA13 RASA4B RPL10 USP17L24 FAIM BBIP1 PLEKHG4B CELF4 RPS6KA1 SLC25A45 NDNF MPPE1 MAGI1 OR8I2 SERPINA9 RAET1G OSBPL9 GAGE2D YPEL4 KANSL1 CT45A9 CCL28 GLB1L3 DEK PARP2 CT45A8 USP17L29 ADM5 BAGE5 CEACAM18 HOXB13 C19orf47 PRAMEF6 PRR20A HBM TF WFDC11 LRRC73 TCERG1L RGS20 PRSS3 LRRC37A AGTPBP1 UBE2J1 ANKRD49 MSC PRR20E NKX6-2 UCP2 RECQL ZNF461 TMSB15B GREM1 VPS54 CORO1C BMAL1 WDR41 EGLN2 SOX17 GPSM1 ADA DCDC1 MDM4 ELOC RAPGEF3 PRR20D RIC8B GSTA3 MROH1 SEC14L1 SEC61A1 SPIB USP17L18 GIMAP2 DNMT3A RYR3 AP3B2 GOLGA8R CT45A2 BCAT1 MAP1LC3A

Column: 13072_2019_278_MOESM3_ESM.xlsx-CEM_TET1_KD_DEGs_DMRs_hDMRs-Unnamed_6
Genes (35): TMEM107 CLIP3 FABP6 ZNF563 SLC39A14 RECQL SLC25A45 KIF7 SEC61A1 CD3E PTK2B ODC1 PRSS3 RNF167 CCL28 EIF4A2 DNMT3A MDM4 TMEM79 VPS54 RASA4B COL7A1 UCHL3 SSBP1 PLCXD1 AGTPBP1 PLP2 MAP1S TPSAB1 BCAT1 ZNF281 PYCR1 CD68 FAIM PSMB2

Column: 13072_2019_278_MOESM3_ESM.xlsx-CEM_TET1_KD_DEGs_DMRs_hDMRs-Unnamed_9
Genes (21): PRR20B USP17L5 MROH1 USP17L26 RPL32 GLRX5 PRR20A GAGE12J PRR20D USP17L27 RASA4B GAGE12B PRR20E GAGE2D USP17L30 USP17L25 USP17L24 USP17L28 PRR20C USP17L29 WDR74

Column: 13072_2019_278_MOESM3_ESM.xlsx-CEM_ect_TET2_DEGs_DMRs_hDMRs-CCRF-CEM_EV_vs_ectopic_TET2; 13072_2019_278_MOESM3_ESM.xlsx-CEM_ect_TET2_DEGs_DMRs_hDMRs-Unnamed_4
Genes (1633): C6orf163 STAG1 ZMAT3 C8orf82 LTB EGFL7 RAB24 OTULINL NUDT16L1 RBFOX2 E2F3 HIKESHI MFNG CNN3 TMEM63B ADPRM PAGE5 TXNDC11 MST1 PALD1 BACC1 THAP2 AMD1 CREB3L4 MAP10 NRSN2 TMEM208 PEAK1 MGRN1 ELOA FAM193B TXN2 TSEN54 SH3TC1 ATRIP MAP1S FBF1 FBXL13 C19orf25 NICN1 VAMP7 PPP1R18 ID1 FBXL6 DTWD2 NCK2 FIBP RGCC ERI1 TAF4B ZNF266 EIF1B TDP1 YIPF6 FBXO10 ZNF20 FKBP1C SLC19A2 DCUN1D1 IPO8 CCDC24 H2AC17 RASA4 CYP51A1 MRPL43 ODR4 IFT27 BCAT1 HDHD2 ACSL5 GTPBP10 GJA3 SKA1 RHOQ HMOX1 DNAAF2 DAPK1 NFIL3 ZNF766 TAX1BP3 TP53I11 TMEM267 HIC1 AHRR DEGS1 ZNF570 CTBP2 CC2D1A DEXI TMEM256 C1orf122 CIZ1 MYLIP ZNF260 AP1S1 UBFD1 GEN1 TTPAL PRIM2 CD79A PRKX SCML2 PTK2B SLC35B2 NDST3 EVI2A TBC1D20 TM6SF1 C2orf42 F8A1 CXCL2 PRKAR1A FAM171A1 BPNT1 CLDND1 CHST10 ZNF217 MSMO1 SPTAN1 GMPR2 CHRNA9 ZFP90 ARRDC1 GIMAP1-GIMAP5 NECAB3 IMMP2L CANX TMBIM4 SRR TBC1D15 FAAP100 DBF4B TBC1D3F ZNF420 ACKR3 BLZF1 RELL1 RNF146 DEDD ELOVL1 BRI3 MTMR3 SLC25A19 CCDC32 EXOSC2 REP15 GHRH TLE6 DAZAP2 RRAGD TATDN1 DOLK STAP1 MMAA PSMD9 XPC NDUFA12 ANXA5 KLHL21 C9orf43 BLVRA BYSL DND1 SNTA1 NUMA1 FRS2 PPP2R5A CTU1 ZNF800 VPS9D1 RABL3 KCTD15 EIF2AK3 SHISA2 CHCHD10 ZNF394 TYSND1 MATK TRIM22 SYVN1 PFKFB3 H3C4 RERE DDX6 DHRS7B CLEC11A ACOT2 TARDBP STOX1 ZNF227 GALNS KIAA1191 SH3RF1 B3GNT2 MEAF6 PLEKHF1 FAM216A RTL8C IMMP1L PAQR8 ADM5 ARHGAP11A PAX9 NUP62 ICAM4 PDGFC ZNF678 PUDP SEPTIN8 ZBED6 PEX39 ATP13A2 POLR3F TRAPPC1 MIER3 OAZ2 PSMA8 KCTD20 ID2 RSAD1 ZNF69 PTGES3L-AARSD1 GALNT3 CIPC CLGN BCL11A RYK SOCS1 ASB8 MCEE CYB5B TMPPE BICDL1 GCSAML ZNF518A DDT PPAN-P2RY11 SPECC1L GIMAP8 PIK3CB CREB3L3 SLC25A35 CYLD FOSL1 TACC1 NCOA7 AMN1 GPR68 FOXN2 PCDHGB2 UBE2J2 CHD9 ZNF579 IGF1R C11orf71 CMSS1 CYB561A3 CNOT2 ICA1L CHP1 CD4 VAPA CAST H3C2 SLC7A6 C7orf25 CIAPIN1 ELOVL3 TMEM86B LZTFL1 CLCN6 MAP2K2 IFITM1 PRPS2 HAPSTR1 ZMIZ1 CCER2 CNOT12 ZNF75A SLC27A2 TMEM273 MOSPD2 RBM14 BBIP1 DDAH2 NEXN UTP14C LRRC70 PIK3R1 PIP4K2C MEGF8 PIAS1 COPS6 BBS12 CANT1 GCC2 LRRC18 TCF25 TAF6L SCOC TEF ARHGAP26 RASSF2 SIGLEC12 PTPN13 OXA1L MAML3 HOXB7 LRRC39 ATOSB TRERF1 TPK1 TMOD4 C3orf38 CAPS VMAC C18orf54 MYBL1 COPS4 DBNDD2 TNNC1 SH3BP5 ZNF296 PRKCI NVL SLC25A1 SH2D2A DHCR7 ZNF548 LPAR6 RFK SLC10A3 WDR6 ADCK5 NDUFA13 BIN2 FBXO28 GSTCD TEN1 RAB12 DPH2 H3C14 FRMD8 KRT86 PRMT2IP MAP2K3 VAMP1 GGT7 TMEM216 FGFBP3 INO80B MED31 BLOC1S4 HMHB1 RAB37 ABI3 NXT2 TMEM94 RIMKLB DCAF17 FLNA NPM2 METTL25 H4C15 KCTD7 ACTN4 NDUFB1 H2BC17 ZNF500 DNAJB12 TIMM10 HOXA10 KCNAB3 ARFIP1 COQ2 PKMYT1 ESRRA ZNF845 SLC25A28 CD5 CCDC74A SPACA9 NSMCE1 ZFP1 AHNAK GFER FDXACB1 EGFL8 WIPF2 SRP9 C3orf62 KCNN4 ZNF775 YIPF3 STK36 NPW BCAP29 CENATAC SLC38A6 SNAPC2 MAPRE2 SCARF1 ARPC1A DICER1 RARA PIK3R3 SAMSN1 HPRT1 DUSP6 OSBPL9 USP31 KRI1 SLC25A37 TGOLN2 CFAP45 E2F6 PEX12 LGALS12 WARS1 STYX EOGT EPHB6 COG8 SRGN RGS2 ATG16L1 TGIF2 LIG3 MYB NUDCD2 LMAN2 TTC14 SPARC RAB3A NOG TAF1C ST20-MTHFS RPL31 FBXL14 PRMT2 PELP1 GDF10 FAM161B METTL15 RBPJ HPGD BMAL2 DLGAP4 PCMTD1 TAS2R5 GIMAP7 FAM110A WDR5B IRGQ H2BC18 IMPDH1 KLHL24 ZNHIT2 RAVER1 ZSWIM9 CLEC4A HEATR6 ARHGEF19 LY6G5B ZNF254 LAT2 SOAT2 TMEM238 EXD2 ZBTB3 SLC39A8 GPRASP3 PYCR3 RAD51AP1 TUBA1A POLR2J SAMD9L ARL4C SLC25A22 WDR20 MRTFB C1orf54 IL20RB SELENON LIN7B POLE4 EBAG9 ACAD9 TTK TIPE2 CDKN2C RFNG NFE2 UBASH3A HCST TMEM80 GRB2 RAP1GAP2 SMIM11 ANKRD49 TRIM56 HTD2 MDM4 ASNSD1 CCDC120 FOXRED2 PIGV ADAMTS19 ATP1B3 TBC1D10B BCKDHB ZFP82 CELSR2 ABCG2 SLC37A4 CYBRD1 HIBADH ARRDC3 ERMAP PTS CDKN3 APRT RBFA ZNF84 PYCR2 H4C1 HRAS NBN ARHGAP30 DUS3L TLE2 RNF31 TCF7 CCDC117 ZC4H2 ANTXR2 MBLAC1 TRMT10A NPPC ARID5A SUPT7L SREBF1 SERF1A POU4F1 CHCHD4 TXNDC5 PRKACA CDV3 FBXO34 CAPZA1 PAQR3 DDIAS AADAT CFL1 C8orf33 C19orf73 BTN3A1 WDR1 CLTB SMPD1 YWHAZ JPT2 MAPK14 FSTL3 ZNF444 CPSF4 BTN2A2 PARL CAPNS1 NBPF3 SNAI2 COMMD5 OBI1 IFI35 RIOK2 C16orf54 ANKRD22 SLC9A6 CHKA DNAJC25-GNG10 IFI30 TCN2 EVPL FTSJ1 CITED2 PDIK1L DCAF5 GNMT UNC93B1 GNPNAT1 ZNF813 ZNF324 DTL FREY1 SEPHS2 PXDN SCMH1 IGFLR1 ZHX1 C17orf58 COPS2 ZBTB1 CASTOR1 DDN CCDC69 GDPD3 ZNF439 ISCU ZNF516 MAPKBP1 TRIM34 AMPD3 SULT1A2 ATP1B1 RTL10 TOB1 PSMA4 CPOX TMEM205 ALKBH3 DLST SEPTIN11 CXXC5 PTEN DHRS7 PCNA LRRN1 TP53 CYC1 ULBP1 HIP1R N4BP2 GIMAP6 SNX7 ZNF701 LRP5 EDC3 TBC1D2 FNBP1L EEF1E1 KDELR1 TMEM14A C8orf58 ZNF837 BEX5 BCL7B IFT80 TMEM38B DDX19A REST SMARCB1 EOLA1 C11orf98 TMEM97 H2AC7 ASS1 SACK1G SH3RF3 SEL1L3 H1-3 TTBK2 ACTN1 G3BP1 ABHD14A-ACY1 P2RY11 H2BC3 APOL1 NKTR GPS2 KHDC1 MAF1 NCR3 PDLIM1 EBLN2 IGFBP2 ALDH1A2 DDIT3 CDCA7 BEX3 RUMY1 HDHD5 MTCL2 TLCD1 APLN RAD52 PHF6 DDX42 RCBTB2 CLDND2 PEX1 IL1RAP ZNF641 SMIM29 CAT EIF2B5 ATP6V1D GRINA RNF25 GGA3 SLC25A46 EFCAB7 RBKS ABCD1 CFD DGKG LNP1 CD63 TMEM214 CHURC1-FNTB PRUNE1 CD28 GLYCTK DCTPP1 GBA1 BCL2A1 CBFA2T3 GLIPR2 FSTL1 CNIH1 PPDPF WWC3 RAPGEF1 SLC11A2 FAM222A ZFP28 H1-4 PROCA1 PGLS DDTL PCGF3 NEURL2 PDGFA ZNF74 MAD2L1BP FBXO43 JRK RNF122 ABHD6 MVD EHD1 ATG4B WDR41 PTPRF VAPB SAP30L ZNF362 PRKAG1 NIP7 CLEC2B GAL3ST4 NT5C ENO2 PLEKHB2 TSEN15 BORCS7 PRNP DIS3L BET1 IGF2BP3 LPCAT1 SCAMP1 TNFRSF4 HSPB6 TCTA RECQL4 VANGL1 GPT2 PSEN2 POLR2J2 TNFRSF8 KCNH2 TWNK FAAH2 ARL16 TTI1 SCAF8 RNF19B NGDN ZNF431 NSUN3 TMC8 EEIG1 APC CNBP VAMP5 TMEM222 PDHX COL2A1 SETD9 TIMP2 SORD TCF19 MSX1 SH2B1 TDG GNA12 VAC14 AMIGO3 CD38 WDFY1 MED26 HSPE1-MOB4 NCS1 ZNF875 PALM2AKAP2 PLEKHM2 EFNA3 CYTH4 RHOH PPP6R1 MAP4 RAB30 CENPA ZNF713 PEDS1-UBE2V1 TPCN1 ZNF688 NPIPB3 NACA TRIM46 ARHGAP33 LSM4 AGA LRRC61 DDX3X PCYOX1 ZNF226 C2orf76 HCN3 RAB15 HERC6 BCL2L2 ZNF346 MRFAP1 CCDC116 TADA1 DYNLT2B IRX5 BRMS1 ZYX PARP6 C8orf44-SGK3 ZFAND6 PIK3R2 CCRL2 RIPK3 RAB3D WDR46 HAUS1 ASCC2 NAXD RUMY2 SLC30A9 STRIP2 TUBA4A RAI14 H1-0 GNAS SUSD4 TOR1B B4GALNT1 IQGAP2 NFU1 ZNF493 SHQ1 NPIPB11 PMF1 CYTH2 SLC16A1 NCOA4 ZFX JMJD7-PLA2G4B KAT6A DMAC1 PLSCR3 ZNF551 KMT5C APLF HYAL3 GYS1 TMUB2 GOSR2 SLC4A7 HBS1L LDAH DSCC1 PUS10 DTD2 TRAF6 YY2 ARHGEF6 INSIG1 MDC1 ZNF286A ECE2 ZNF292 MIS18BP1 BRICD5 RALB ZNF473 ZNF117 IFNAR2 MFAP4 CDC40 TMEM128 ASPHD1 KCNK5 KCNQ4 BEND6 HDC SEPHS1 CYB561D2 SIRPG MAPRE3 TRAF3 CMTM7 PUS7 TBC1D3K RDM1 COMT GTF2B YKT6 ZNF140 DNAJC12 PAQR6 DYRK1A ZNF625 MRC2 RCSD1 PLAU SLC35A4 SYDE2 MBD1 PARP9 ALKBH4 PGGHG ORAI3 RASL11A NQO2 SELPLG CDK2AP1 THPO MRPL30 BCL2L2-PABPN1 ATP6V1G2 CXCR4 ZNF395 HEXD ANKS3 RAD23A CDK17 ALDH6A1 FDX2 FBXW9 ABHD14B PCMTD2 HAS3 GUCD1 NOPCHAP1 SURF1 PRICKLE3 ADNP DVL1 SBF1 RAB43 PGRMC2 TSPAN32 SLC25A26 SLC39A9 PIBF1 MEF2C MPND DMWD MT1X MED22 PSMB9 PPARA SMG7 PIERCE1 H4C11 ERLEC1 KCTD21 ZNF414 TOMM40L ALCAM SLC66A3 LNX2 MGST2 LY75-CD302 HMGA1 SLC22A15 MTRFR DNASE2 LIN52 NRXN2 IDI1 EEPD1 TPM2 MLC1 GCH1 CHMP4A CHMP2B RNF166 SMPD3 CPA3 IL18R1 PPP1R12A HACL1 PMVK PIP5K1A SELL ARHGEF9 SYCE2 MTX2 ZC3H11A ZNF18 PPM1N CEP44 H2AC8 HMG20A CREB1 APBB3 PELI2 FGFRL1 PDCD10 SUMF2 PRAF2 CAND1 LGALS1 ARSA FKTN AMFR PSMB2 GPATCH8 SULT1A4 SH3PXD2A TSSK6 UHMK1 TCEAL4 MARVELD1 SHMT2 IKBIP JUND CCNJL TMEM160 PDPK1 EFR3A SZRD1 GLUD1 KIAA1549 COMMD10 LAMTOR2 EXOG UBE2E2 ZNF589 NPHP3 PIGB TAS2R14 HNRNPR MEX3A PEA15 XXYLT1 ZUP1 RAB28 FAM89B BDH1 WEE1 CCNT2 ZNF737 SMIM17 BIVM CCR4 LIN37 ZFP30 GADD45B BSPRY LAX1 SESN1 MDH1B TIMM23B HTATSF1 IDNK H2AC14 TMED8 UPRT LDB2 CRLS1 ANKRD23 TRIM39-RPP21 IPO4 CDKL1 MBIP QSER1 ATG101 ANXA7 ZNF160 FBXL20 RASA4B NBDY CDK16 UBE2N MED11 BHLHE40 ZBTB8A MESD ZNF225 CLTA ERC1 KPNA6 MALSU1 SNU13 RPS13 FLI1 PLEC CNNM2 CRIP1 ISYNA1 SERINC5 MTLN ZNF596 KRCC1 STRADA ZSCAN31 PTRH1 INKA1 TMEM91 TYW5 POLDIP3 PPAN TSPO BCLAF1 ARHGAP35 ACTR2 PEX19 LBHD1 PLA2G4B RNF208 MKI67 IRAK4 MKLN1 RHBDD2 MED18 H3C13 GSK3A MICOS10 KLF2 ITPR2 SORBS3 ZNF41 ZNF695 B4GALT6 LPCAT3 NME4 PLAAT4 CXCR3 CD84 ZSCAN30 SIX4 ASAH1 TMEM231 GBE1 RBM18 H2BC14 ZDHHC9 LTA POGLUT2 SLC29A2 DYNLT2 CCDC126 CCDC92 MPST PVR BRMS1L PEX11B RANGRF CEL RTEL1 H3C7 KLHL2 ZNF195 SNRPC EXT2 S1PR1 AP1S2 GABARAP TMEM101 PDXK YWHAH TNFAIP8 UBE2Z CKLF ZNF684 L3MBTL3 ZHX3 TUBGCP6 FAM133A BCL11B RASAL1 WDR83 OSGEP SSR4 PHGDH KCNRG LBH ZKSCAN3 CDK3 FLOT2 ZNF91 TREX2 IDH3G SCYL2 SETD4 GFI1B DPAGT1 ZNF687 EEF2KMT UBA5 MCAT CDPF1 YBX3 ZNF331 MINDY2 SLC25A20 ENTR1 CLP1 JAM3 CD48 ZDHHC23 IPPK SLC36A1 COPS7A APOBEC3B ALG10 ISL2 IRAK1 TMSB10 FBXL12 POLR1B ZC3H10 NID2 SMIM10 ZNF527 CARD16 AGAP5 C19orf47 COG6 YIF1A H3C8 NLGN2 UQCRC2 CD58 UMPS ZNF77 PROSER1 ADI1 POC1B-GALNT4 HMGCS1 ZNF251 RPS5 PACS1 SBK1 MT-ND5 GK LOC102724594 RNF138 EXOSC7 CYTL1 POLA2 MRPL19 NUDCD1 CCDC107 FBXL18 AKIRIN1 AARSD1 NPEPL1 BTBD6 SLC16A7 TAB2 EVA1B MFAP3 MAGT1 ZNF83 PRKCA YTHDF3 PNKD UNG SOCS4 LEPROT TRPC5OS ALG1 ASH1L DYNLT1 RSAD2 XPO4 ELP6 CHURC1 PRSS21 GLRX2 GLRX3 EDF1 CARHSP1 THAP6 HOMER3 ATP8B4 YTHDF2 ICAM5 OPRL1 AGAP4 TSHZ1 ELL2 EPB41L4B MYL5 ZNF343 HSD11B2 ATP6V0E2 CDK2AP2 NAGLU KANK2 SMIM24 API5 SH2B2 APH1B C21orf91 MAST1 GCAT NXF1 THAP9 RTN4RL1 DNAAF3 SNURF FBXO8 SERTAD2 ZNF491 DEPDC1 SPIN2B BTD DHFR2 H4C13 ZNF485 SLC44A1 PYROXD2 TNRC6C SLC39A13 MTX1 SMIM30 PLPP1 EMC4 WWC1 PIP5K1C CRABP2 HJURP TRMO ARMC6 SVIL ZBED1 TSTD3P CTSD TMEM11 JMJD8 ECSIT TMEM135 TRIM45 C18orf32 ATP5F1A ACAD8 HSD17B8 TGDS IFFO2 PGM3 ZNF121 AEBP1 MRPL3 PDPR R3HCC1 STRA6 PGAP1 TESC PFN2 IMPA2 BBC3 LCT RAB40B MATCAP1 GMPPB H2AC4 CABLES2 EIF3H TNFAIP3 EFNA4 CCDC43 IL9R NKIRAS1 ATP5F1D ELMO2 SNX12 FAM111B KRT8 GOLGA8M COX7C RNASE2 OMA1 ATXN7 ITGB3BP CARD19 CERS4 MKNK2 MUSTN1 TNFRSF6B KLHL8 C4orf36 SLA2 ANKRD33B CPTP RPL36A-HNRNPH2 KANSL3 ZNF738 USP27X OVCA2 PPARD WDSUB1 FKRP GFI1 GPA33 ZNF613 RGL4 TM7SF2 IFIT3 PDE6G RAD50 TIMM17B DUSP11 CES3 RCOR2 ZNF583 STBD1 MPHOSPH6 ENAH FTH1 DECR1 PRSS57 NMT1 HDHD3 TMEM201 NCLN ADARB1 KCTD6 DEDD2 NSD1 SACS RGS18 DHRS11 FOXK2 PARPBP IGFBP6 H4C2 THEMIS CXCL3 NCBP3 RNF167 DNAJC28 CHI3L2 NBPF10 UBE2Q2 RPL17-C18orf32 ACTR1A PPIE IFI6 GPR174 SLC7A11 PBXIP1 EPSTI1 PNPO TGIF2-RAB5IF ANKRD13B EEF1G PRR16 PRG2 SUMO4 CNPY4 KCTD11 ARL6 CASP6 HEXIM2 DYRK1B KRT10 LDAF1 H2AC21 TBC1D10C PMF1-BGLAP VDAC2 DENND10 FBXO41 VMA22 SLC67A2 MTERF4 CYB561D1 AGFG2 GLO1 THTPA CLCN2 ZSCAN2 MRPL38 POMT1 IFT56 TM9SF1 KIF3C CD6 PDXP CD3G CD244 SERF1B SC5D NR2C2AP UAP1 METTL23 KLF3 SMIM13 EI24 ZNF317 SEC61A1 TSPYL2 PKIB DNAJC14 CYTIP BCL2L11 CPT2 FBXW11 ARHGEF18 OSM EPS8L1 MEX3C MGAT2 POLL RABL2A MGAT4A FAM174A SMIM20 GTPBP6 LENG8 NUDT14 CRAMP1 KANTR MEX3D LTBP4 TMEM25 RPL18A IL7R AIF1L TMED9 TMEM229B ZNF627 PTPN23 TEC ZNF181 MED29 ZNF585B FAM229A INSIG2 FAM219A GUK1 CIAO2B CLCN5 BIVM-ERCC5 SLMAP LPP TYW2 ANKRD11 BTN3A2 CCL5 ZNF652 DMTN CCDC163 IRF1 TMEM177 ADGRE2 H2BC11 AHCYL1 ISCA2 FJX1 POLG2 DCPH1 RNF7 GIMAP5 INPP4A IMMT COPS8 CIRBP RNF220 DTX2 H4C4 ZNF185 OXSM SPRYD3 ZCCHC4 GATA2 ZNF888 KLRK1 MSH6 CKLF-CMTM1 TOLLIP LST1 DNAJB4 POU2F2 ATP13A3 LYSET FAM219B RNASET2 MSANTD3-TMEFF1 ZNF665 LGALS3BP GZMA DENND1A STX8 PI16 CTSG GNGT2 PHOSPHO2 CCNQ DHRS2 ENDOD1 CASP2 NDUFAF4 RAD54B RAI1 ZNF268 WDR89 COTL1 SGSM2 MLX CCSAP FAM234A SPIN2A RPP21

Column: 13072_2019_278_MOESM3_ESM.xlsx-CEM_ect_TET2_DEGs_DMRs_hDMRs-Unnamed_1
Genes (185): USP17L5 BLCAP SEPTIN5 GATAD1 SIPA1L1 XAGE1B EFHD1 MMP24 ZIK1 OR10Q1 SYNGAP1 PPIP5K1 PRKACB USP17L21 NOD2 HTR3E NPIPA7 XKR4 ASRGL1 LRR1 TNFAIP2 NOVA1 TAS2R60 PDK4 MCF2L TAB3 SYTL3 MROH1 RIMS1 NR4A1 OR6B2 APP SLC2A5 FOXE1 PARP2 AQP12A VSTM4 PTMS PKD1L2 PCDHGA10 SIRT7 FAAP20 RAB41 RNH1 HEBP2 CLPTM1L CHRM2 ZNF223 GAGE12I ZIC2 USP17L30 USP17L29 USP17L24 DPEP3 KRABD1 EIF4A2 IGFBP2 AQP11 SYCN PHTF1 DENND1A USP17L19 OR11A1 USP17L17 CITED2 BEND4 CLDN14 PRKAR1A RGS12 ST3GAL6 MRC2 ADGRG6 USP17L20 RPL23 CH25H DNASE2 BRF1 GSTA4 KAT5 OR6V1 USP17L11 SLC17A9 NR2F6 ZNF287 FBLN2 GAGE12J PLA2G10 SLC16A5 TSPYL4 VPS35L USP17L12 PCDHA8 RPL32 USP17L25 SIGLEC15 POLDIP3 USP17L27 CD59 ZNF266 C1QTNF8 C11orf86 GAGE2C DPEP1 SEC14L1 P4HA2 C2CD5 FRRS1 ICAM4 RIOX1 PFKP GOLGA6L9 HBZ SSX2IP MBD3L4 PRDM16 USP17L26 KRT34 PCDHGA8 C2orf78 C11orf16 ERICH6 RBM15B SDF2L1 ZMYM4 RPSA CCDC107 SV2C MCM10 RPS2 AJAP1 CDON VGLL2 FUT3 ENTPD2 PHF20 CSKMT GHITM GPIHBP1 SCN1B ZCCHC3 PCMT1 PUM2 GLDC SPON2 GAGE12B FCGR2C ZNF446 GOLGA8A PLA2G4F PRPF8 WDR74 USP17L18 HES5 BLOC1S3 KAT8 FOXD4L6 B4GALT2 PLAAT5 TOMM20 GRM4 SQOR TDRD9 INTS15 NPIPA8 EDAR DIDO1 ELOA OPTN USP17L28 GEMIN2 DRC11 ARMC3 CENPI PODNL1 AFDN SLC52A2 CARHSP1 GLRX5 IL27RA NFKBIA FAM193A CLDN18 OR2T35 PROSER2 GFRA3

Column: 13072_2019_278_MOESM3_ESM.xlsx-CEM_ect_TET2_DEGs_DMRs_hDMRs-Unnamed_2
Genes (9): DNASE2 POLDIP3 IGFBP2 MRC2 PRKAR1A CITED2 DENND1A ICAM4 ZNF266

Column: 13072_2019_278_MOESM3_ESM.xlsx-CEM_ect_TET2_DEGs_DMRs_hDMRs-Unnamed_5
Genes (197): GCSAML TFR2 PRAMEF7 SPANXB1 TBCE CCDC107 PPP4C H2AB3 FAM221A DCTN2 TRIM64B TCP11X2 VCX PRR20A OMD VPS54 PITPNB SRL TXN2 DEFB127 ONECUT2 WWTR1 SRCIN1 RSRC1 CTNNBL1 CELF4 POLR2J3 SOX30 ENDOU BTN1A1 SETDB2 ZNF132 KNG1 ZBTB34 F8A3 PDE1C MNS1 TMEM255B F8A2 DTX2 RPL32 NCAN GSTA4 STK40 PACC1 CCL4 PKMYT1 PARL DEFA1B GSC USP17L13 SPDYE2 NPIPB3 ST6GALNAC5 USP17L12 LECT2 MED22 CLEC2B UCN USP17L25 PROK2 MPPED1 TOMM20 GAGE12B USP17L29 LSP1 USP17L28 TMEM236 FAM181B HSPA12B ASIC3 SYT15 ST8SIA6 EIF4E3 SH2D1B MOV10L1 AMPD3 KALRN GTSE1 DEFA1 PRR20B LMO2 GLRX5 CASKIN1 USP17L5 TMEM220 KRT7 TRIM64 RUFY3 WDR45 USP17L20 FHIT C5AR2 WSCD1 PPIP5K1 GHRL PARP14 THY1 NUDT16 LSS C12orf57 CD207 PRAMEF8 S100A1 PRR20C EPDR1 EDN3 IRX6 ANK3 IRAK3 SFRP1 LRRC4 HS1BP3 PGA5 FLI1 TIMM29 MICAL3 NUAK1 NCF1 EIF4A2 CCDC181 SV2B LCP1 SLAMF7 LRRFIP1 TBXAS1 SEC14L1 NR2C2AP PDE4DIP MYPOP FRMD5 USP17L18 SUPT3H RND1 USP17L11 DLX1 MAP1LC3A FER1L6 SEZ6 DCDC1 SIN3A MESP1 PGA3 USP17L24 PARP2 IL7 RPL10 BAALC NAV3 GRIK4 CSKMT SHISA2 USP17L26 RPS2 BTAF1 NPIPA1 DOCK1 LINC02210-CRHR1 ZNF222 PRR20D HAND1 SLIT2 PRR20E SPANXN1 ZNF426 LRRC27 SPTBN4 OR6B1 RLIM RASGEF1A ACTR3 SPMAP1 ST6GAL2 KRTAP10-9 SPDYE2B MBD3L4 BMAL1 EPHB3 TFAP2C H2AB1 FOXP1 KLHL42 WDR74 USP17L27 CD164L2 ANKRD66 TAF9B SGPP2 CRISP1 KIAA0930 USP17L30 USP17L21 GRIA3 RCAN1 INSM1 GAGE12F PRH2

Column: 13072_2019_278_MOESM3_ESM.xlsx-CEM_ect_TET2_DEGs_DMRs_hDMRs-Unnamed_6
Genes (12): GCSAML SHISA2 CLEC2B PARL DTX2 MED22 NR2C2AP AMPD3 NPIPB3 PKMYT1 FLI1 TXN2

Column: 13072_2019_278_MOESM3_ESM.xlsx-CEM_ect_TET2_DEGs_DMRs_hDMRs-Unnamed_9
Genes (27): CSKMT USP17L18 USP17L20 TOMM20 CCDC107 EIF4A2 USP17L21 WDR74 USP17L29 PPIP5K1 USP17L26 RPL32 GAGE12B MBD3L4 USP17L28 GLRX5 SEC14L1 USP17L27 USP17L11 USP17L30 USP17L25 USP17L5 PARP2 GSTA4 RPS2 USP17L24 USP17L12

Column: 13072_2019_278_MOESM3_ESM.xlsx-MYC_target_genes_TET1_TET2-MYC_target_genes_cross-comparision_with_TET1_DEGs_and_TET2_DEGs
Genes (1337): HSPE1 PCYT1A ZNF451 LBR ALB ERO1A NUP155 ABCC4 NID1 GAL RPL31 PHB1 RANBP3 MAN2A1 LDHA GDI1 ZNF146 USPL1 CLINT1 DRC4 HLA-DPB1 CH25H PTMA TCN2 TESK2 SRM DAXX MYO1C DBI UBXN1 SMARCAD1 MANF METTL13 GATB ATF7 ITGA6 NR6A1 MACROH2A1 SUGT1 CDC25C AMPD3 GAA CD2AP NPRL2 SFN FPGS GNL3 DDX18 TXNRD1 FOSL2 SLC1A4 ACOX1 NPRL3 KLF4 CYTIP COL5A1 ARPC4 PEX16 IRF9 RBM8A DPY30 BLZF1 JARID2 NRAS ZNF142 MPC1 TOMM22 NUP54 LANCL1 GOLGA5 RPL9 ATP1A2 RAB11A OGA PLA2G4A CCKBR RB1 POMT2 SNX3 QDPR RAD51 EIF3C PLS3 TARBP1 GALC TULP3 TGFB3 RARB GABPA PRKAB1 SDCBP SREBF1 ABI3 TCF3 MGAT2 VAMP2 NR1D1 HSPD1 FOSL1 RGS2 SREBF2 USP4 GMDS SPARC SDF2 CD3E SLC25A40 RNFT1 CBX5 RNASET2 NTHL1 AP4B1 NFKBIL1 SPAM1 PLAC8 CAPZA1 RPS27A CD180 DBP TSC2 KHK ADRA1B RPL22 CDC6 SYMPK NAGA TRIM25 RSL24D1 ARL6IP5 RAB8A BARD1 MAP4K5 VDAC2 RPL15 GNAS YBX3 SYNGR2 KIF15 PPP3CA H6PD RIPPLY3 NDUFB4 COL1A1 UBAC1 FAM149A ACTR3 DDX10 PAK2 PIM1 RBL1 PIGP MYC MEIS1 RPL13 FKBP2 RECQL5 VDAC1 RPL18 TTC7A DDX41 SAP18 SEPHS2 EDN1 GAK CORO1C HIF1A WDR46 CST5 RPS17 ZNF532 SERPINE1 FTL RPS6KA5 SLC39A8 TRIP12 CREBL2 EMC8 PLA2G6 CBX3 ZNF410 SLC26A4 DCTN4 RPL32 INHBA POLR3D METTL1 TRAF2 IRAG2 EEA1 ULBP1 PDE6D OAS1 XK RBBP8 PSAP PAM KEAP1 IL2 NUFIP1 TOP1 PFDN6 BZW1 GEMIN2 AIFM1 RAP2B NDUFA1 CRAT HCFC2 GM2A IL17C GPM6B SNRPB SLC31A1 POLR1D THY1 NFAT5 RPL27A COL4A1 BMP4 CEBPZ CAD WDR36 ZXDB PYCARD LAGE3 RRP9 UCP3 PPIE MSH2 ANXA6 PSME3 MLX UQCR10 HNRNPUL1 MAFF PRKRA TSPO IVNS1ABP CMAS MAP2K7 ARID4A TGIF2 GNB1L ILK HBA2 ACE SIRT1 GDE1 GNL1 SERPINE2 ATRX APEX1 PLA1A TLE3 HBEGF ZNF593 PSMA5 FADS2 SRI RIGI PMAIP1 LAMP2 ENO2 ACSL1 TGFB1 SMAD7 AKR1A1 SLC7A1 CCDC6 TCHH YIF1A RBM15B MEIS2 MMP8 SFXN3 NCBP2 CACNG3 DDX3X RPL10 ABCC9 PHLDB1 ITGAL NIBAN1 ZNF134 DDX11 ACYP2 MT1A DCAF8 RAB2A BAZ1B NUP62 PCMT1 MLXIP MBD4 SGPL1 MAN2A2 ATM PRDX3 SLIT1 ZNF7 AHSG NAT10 VPS52 RCC1 TCF12 AIMP2 CAVIN3 RABGEF1 BSG RABIF DDB2 NME1 M6PR CCND2 GPC1 VRK1 NUBP1 RXRB PMS1 SNAPC1 SLC2A4RG H3-3B MBNL1 COL1A2 AP4M1 SCPEP1 EIF5A2 CLCN2 ID2 TLL2 RBM39 CLCN3 RRAGA HSF2BP RPS27L SLC25A11 SIGMAR1 MAD2L1 NUP88 SCD JUNB TIMM10 AMPD2 FBLN5 LAMP1 PDK3 GTF2H2 TRAPPC3 LZTR1 LTB EGR3 ETFA PAX3 CAST HES1 VHL MPO H2BC9 HERC1 TRIM31 LAMTOR5 CACNB1 H2AC18 NPM1 MAGEA3 HBP1 ETF1 MYO1B UBE2C STOML3 STUB1 TNF PDE4C TTC33 PDHA1 HIVEP2 H2AC13 NXT1 RPS12 GPR4 ASCL2 NMT1 SRSF5 TSEN34 NDUFS6 SERINC3 CNOT9 DDB1 APC TYMS ATP6V1D IMPACT MAPK7 AGPS DCTN3 H2BC15 ZFPL1 PEX3 POLR3A PRTN3 PSMD5 KLF1 CKS2 HS3ST2 SLC16A1 NAGPA GAPDH POLE3 YME1L1 SCAMP1 PDLIM7 MCM3 SRPK1 FTH1 THRAP3 EIF2S3 EMP1 CAV1 SLC12A2 GOLPH3 BLM POLD4 DEGS1 IFI30 RPS21 YWHAE SUCLA2 PSMD3 ARRB2 PEX14 CCT5 MTF2 AKAP12 RRAS MAP3K5 DUSP1 MYBL2 PREP TIMM9 PDGFB MDM2 TANGO6 MCRS1 DMAP1 CWC27 UROD ERCC6 EXO1 LOX STX16 NUP153 ZNF136 VGF POU2F1 UPRT HMOX1 FEZ2 PEA15 PSMD8 PLXNC1 RNPS1 MYCL ZNF12 PCNP GTF3C5 TERT SERTAD1 AP4E1 CLUL1 FOXM1 CKAP2L SCOC AKAP9 MST1R LAMC1 CUL5 ALDH9A1 NOAZFP FCGRT LSR XIAP COX7A2L IGBP1 A2M MOCS2 GSTP1 CCL14 LMX1B ADM CCNH BIRC6 SLC4A1 PPP1R7 POLR1H RPS19 DCK NFS1 NIT1 CALM2 MET AHCYL1 TOPBP1 TESK1 EEF1E1 H2BC17 MUC1 RNF7 PPP2R5E GRK4 SOD1 C9orf43 VCP EIF4EBP2 NACA IRF7 SRSF2 CNTN2 NOTCH4 OCA2 ITM2B DNTT CEBPA SHPK MCC CHERP IFNGR1 SNAPC3 PEX6 PLOD3 BRD2 HARS1 ESD PPP1CB PAPPA SYK CASP1 SCO1 KPNA3 TP53 PMP22 DGCR6 DEF6 POM121 TRIM3 PSMD10 PMPCB PARP2 STAT5B LAIR1 RBBP4 HSPA9 LMNA DDX5 EIF4H CASP9 ARFGAP2 DDIT3 MRTO4 NDUFB2 CDK16 CFB CFDP1 NDUFB5 CCHCR1 ARHGAP25 UCK2 ATG12 SUCLG1 TDP1 GABRG2 CSDE1 KLK10 MBD1 RLN1 TIMM23B PTPN1 MST1 EIF4B NOP2 PDK2 CCN2 ZFP36L2 THOP1 GLRA3 PPP1R12A LZTFL1 TYK2 FXR1 NUCLEOLIN IER5 VARS1 BCAT1 ERBB2 ADCY9 STMN1 HOMER1 TBL3 SMAD3 RFC2 TCIRG1 LIPT1 NBN MTERF1 CRADD RAB3GAP2 POSTN GGH ASH2L NFKB1 CASP3 VAMP3 WDR3 ELOVL1 MKRN1 CHRNB1 PYCR1 UGT1A6 RAD51AP1 UBE2D3 RAB1A NREP AKAP10 SNRPB2 VDAC3 CTDSP1 BCKDHB PSMG1 KLF7 NDUFB3 RPS6KA2 H2BC11 PPP2R1B EIF2S1 COX15 UCP1 DGKZ DPM2 PIAS1 VASP SPTAN1 ACADM HDAC6 SSB PIK3C3 H4C2 MCM7 NPC2 RPS20 FOXN3 H2BC14 ATP5PO RAB5IF ACHE ATP5F1E REN IFNAR1 CBS RBM3 SEC62 CISH HLA-F ZNF234 KDM5C ALOXE3 PRKAB2 IDH3B FLOT2 SNCA RPS13 POLD2 BCL2L12 AVP RPS25 ARL1 PXYLP1 SLC2A2 MTOR XRCC6 TRAK2 EIF4E PWP1 RCL1 USP1 CDH2 NDUFA6 RPS5 PRKDC UBE2K HSP90B1 VAMP1 SRP54 CRIPT EIF4A1 IL13 SRD5A1 NOL7 EXOSC8 CDC25A KHSRP PAICS FGFR4 MAP3K1 TFDP1 NOD1 ACAD8 WFS1 BAX UBQLN1 COL4A2 RNF141 GPN3 RPS6 PMVK GDAP1 BTBD1 TRAP1 PPP6C UMPS ACP3 CLPB HMBS EPM2A SAE1 UNC119 SLC19A1 SLC25A4 RXYLT1 DAP3 FGF9 DPAGT1 SLC22A3 PSMB7 MPHOSPH6 THRA GAS1 GCN1 RPS15 HINT1 KIF14 TXNL4A LXN VCAM1 TNFAIP1 APBA3 MAPRE1 FXN SLC43A1 TMEM126A CD48 CALR SCAMP3 MT2A SLC2A5 AMD1 MGST1 MT3 CTSB DDX1 MAGEF1 DDX17 CACYBP SLC6A1 ST6GALNAC4 NCBP1 CNOT4 GASK1B DPYSL3 RAC2 HERPUD1 PDPK1 IGF2R CALD1 LSP1 CLNS1A ASAH1 MNX1 DNAJA2 RPS16 CDKN1A ENDOG RHEB TYMP GINS2 YY1 SERP1 NUDT6 CEP83 MUC5B FZD5 MGP EPHX1 INSM1 PSMD7 AQP1 ASB16 SFMBT1 RPL13A U2SURP ZPR1 ARHGEF7 GLA HDAC3 SLC20A1 ARSB PAIP2 SMN1 LIMS1 RAPGEF6 EIF3K NBR1 WDR4 PCM1 GCLC PRLR UAP1 UGT2B15 SPAG5 AQR HMGA1 JPH2 SOX12 NDUFS1 CLN3 FASN SERPINB8 HBA1 ROCK1 RPL3 E2F3 EPB42 TLE4 HBB SLA TXN RNF4 TIMM8A RPL26 TGFB2 MTPN NUCB1 SEC23B SRPRA MFNG UBE2L3 SP4 TK1 DMAC2L PQBP1 UQCRC2 RIPK2 CHAF1B H2BC12L CNPY2 SNRPD2 MRPL40 INSR CCNB1 SRSF1 H2BC21 ACOX3 SPIB SLC11A1 SHMT1 RIOX2 H4C5 ERLIN1 PKM UBE2G2 ACSS2 EFTUD2 RPL19 NDUFA2 HSD11B2 JRKL BUB1 DKC1 ATXN10 PTPRN PPIA BCCIP BLK CTSF PSMC4 SRSF11 ZMPSTE24 ENTPD7 CRYAB NPPB ARFIP2 FCHSD2 SPAG6 PCBD2 TSC22D3 MAPK3 UCN2 UXT FRY H2AC15 ODC1 OAZ1 SLC39A7 RPL27 PPP2CA MAPRE2 RHOG MTHFD1 E2F1 CREB1 ANXA4 KCNH4 CXXC1 TPP2 ABCB6 SPTLC2 IFIT1 MADD SLC5A6 PRPSAP1 CYTH2 PTDSS1 ADAM22 DIABLO BCL3 H2AC14 ICAM1 SDF2L1 B3GALT1 KIAA1586 NCAM1 PINK1 SQSTM1 ZNF239 ID3 PYCR2 ATF6 LSM1 IER2 HNRNPA2B1 CBX1 IL11RA GPR132 CCNC ISCU GLT8D1 RARA TUBG1 SERF1B RAB10 RPL4 LNPEP STK26 SRSF7 H2AC7 PDGFRA CDK6 PSMC5 NGB TRIB1 ELL IFI35 MAP2K5 SCLY VLDLR SNRNP70 H4C14 RAB3A CXCL16 TSPAN7 PARG AKAP1 CLP1 UGT1A1 ING1 PTPA HNRNPH1 CDKN2B SP3 STAT6 BTN2A1 PPA1 PMM2 ZNF544 CEPT1 ZFP36L1 HSPB1 TAGLN2 KDM5A SYNGR1 SERPINB1 IFRD2 THBS1 POLB MCM5 ZNF85 HMGN2 PLA2G15 AKT2 WT1 SLC25A3 PSMB5 FECH CSK CDC25B PARP1 H4C4 UBA52 MEN1 GSTO1 ITGB3BP ZKSCAN8 POLR1B RPS23 PER1 CHD1L FXR2 PARP3 SUPT16H ALDH2 CNDP2 RPL5 SLC2A1 MTREX PRDM8 HNRNPA1 SMC1A PIGF CSTB AP4S1 CEACAM5 HLA-DRB3 OCIAD1 CDKN1B SH2D3C POLR3K TFRC DNAI1 ZNF274 SIM2 ATP6V1G2 SUMO2 FAS ARF4 CUTA MELTF UBXN8 H2AC11 SRP68 CXCL2 CIAO1 ASB1 MAGI2 RSAD2 EIF4E2 ZNF174 MYCBP STK11IP CYBA CCT8 CD164 IRF2 RGL2 HMMR AKR7A2 CSTF3 VEGFA CD79B SCML2 DYNC1LI1 ELAVL1 SFXN1 NCAPG MLF2 MED17 CYFIP2 ATP5F1B ANAPC10 PEX19 TIMP2 PPP1R15A UBE2V1 CDKL3 NUBP2 SLC28A2 TGFBR2 LATS1 HSPA4 RPS26 MCL1 ERF ENO1 ACO2 RECQL NFKBIB PCNA ARF1 PKP1 CIB1 PTGER2 TMSB4X PTOV1 IRF3 MYCT1 FSTL1 CD151 SCAND1 CLCN6 MSN SRRM2 ATP5MC2 HADHB TMEM187 ENOPH1 NEFM PKN2 UBL3 CASP8AP2 RPL8 COL3A1 PPP1R3D DPM1 NTN3 VPS29 MYL12A F2R MTHFR MKLN1 VAPA H2AC6 PPP1R12C COX7C RUVBL2 TPM1 CIRSR TCTA NXN HOXD3 ALG5 PA2G4 GADD45A PSMA1 NDUFB6 MRPL10 PERP BIRC3 STX10 SNRPA SLBP GINS1 DUSP6 ELAVL4 HSPA8 COL6A3 RAD54L WNT10B H2AC17 WDR12 IER3 NFIL3 RPS29 PLD1 RRM2B SLC4A2 PEX11B PNO1 SNX5 USP11 HSPA14 ZNF225 OLA1 MAT2A BBC3 PDCD10 SUMO1 VEGFD PSEN2 GBP2 THAP12 H2AZ1 ZNF35 HMG20A FUT1 IQGAP3 FBXO5 COPS3 RIDA GALT ABT1 PPFIA1 PLAUR GOLGA2 MCCC2 ZNF304 LYZ CDC16 FZD1 MDH1 SYNJ1 PRDX5 CCNG2 GTF3C4 HNRNPDL AKT1 ATP5F1C CXCL10 HOXD13 ZC3H14 EIF3I POLH GADD45G ISG20 CSPG4 ELK1 THBS4 ACTG1 PTPN6 CTBS PRPS2 GABARAP TUSC2 USO1 SLC39A6 GLYR1 P3H1 DFFA FADS3 SEC61B CPD TRMT6 CPSF1 CD47 GNA12 TMED10 PRKCSH IL1RAP MAN2B1 CR2 LAIR2 H2AX ITGB1 GMIP NHERF2 MAP3K20 ATF4 SURF6 CD63 F3 GSK3B TTC4 ZNG1A COPS2 CCND1 APP IRF4 MFAP1 DRG1 OPRPN UCHL1 FTSJ1 H4C13 LTA4H RPP30 MMP15 RPL37 CANX SOS1 SLC7A5 KIF20B PPAT FAH PPID ABCB10 HAX1 AZIN1 WDR5 CTSC PTGES3 GNS ARVCF STYXL1 PTP4A1 HOOK2 NME2 APPL1 ATP5PB PSMD14 SPAST AMMECR1 POLR3G CYB561D2 ARFRP1 PRMT5 DMTF1 ACP5 SAP30 KIF20A NDRG1 IMPA2 CCT7 ELOA FANCF SUPT5H TRMT13 SLC25A28 BDNF RFX5 MKNK1 GCFC2 U2AF1 SNRNP40 SLC22A4 SYPL1 EPC1 SNRPD3 PTP4A2 MOCS3 PPT2 PSMB1 ZKSCAN5 YWHAH PDGFRB NAP1L1 PFN1 GPSM3 ERRFI1 MAGOH PFKFB4 RPS6KB1 FN1 MAEA MAT2B RBM4 NAA38 CDK4 PHB2 ZSCAN9 ARPP19 CSF2RB
